Source: Rummagene, which extracts columns of genes from supplementary tables. Genes are given as human symbols even where the study used another organism, and not in the table's order.

Genes (14): ACTB, AKT1, BRCA1, BRCA2, CCND1, CDH1, GATA3, HBB, KMT2C, MAP3K1, MYC, PIK3CA, PTEN, RB1
Column: Table_2.XLSX-Sheet1-Unnamed_7
Caption: and clinical data. The initial assignment was generated in the form of a worksheet (**Supplementary Appendix 2**)  Instructional student data analysis worksheet: Microsoft Excel file  Click here for additional data file

Paper: PMC7772960
